Paper: PMC2206345
Source: Rummagene, which extracts columns of genes from supplementary tables. Genes are given as human symbols even where the study used another organism, and not in the table's order.

Column: ar2209.nxml--Cytokines
Caption: for the RNA used because only experiments that revealed a G3PDH signal intensity within **1**  mRNA transcript expression in microarrayIFN-γIL-5IL-1-βIL-10TGF-β-2TNF-αLIFIL-4IL-6IL-15IL-16IL-17 (CTLA8)IL-18IL-1-αIL-3IL-9IL-11TGF-β-1
Genes (10): IL9 IL15 IL4 IL6 LIF IL11 IL18 IL5 IL10 IL3
